Paper: PMC12752542
Gene lists read by software from the paper's tables and supplementary files (Rummagene). Names were converted to human gene symbols, whatever the organism studied; row order is not kept.

Column: main.nxml-Table_5-Sample
Genes (9): C2, F3, C4A, C6, C5, F2, C3, ATP5PF, F5

Column: mmc2.docx-0-Genes
Genes (5): PCK2, MMP1, ACSBG1, ADIPOQ, RXRG
